Paper: PMC5451246
Gene lists read by software from the paper's tables and supplementary files (Rummagene). Names were converted to human gene symbols, whatever the organism studied; row order is not kept.

Column: jci-127-91363-s007.xlsx-Sheet1-Comparison_with_TCGA_AML_patient_dataset
Caption: Supplemental data file 6
Genes (32): RNF216 HNRNPD SMARCA5 FXR1 TMEM126A DYRK4 STRAP FDPS CASP8 RPS24 MFNG EZH2 TNIP1 DRAM2 CMC1 SRP19 MFSD11 JMJD1C NPRL3 MPP1 KIAA0319L SRRM1 DEF8 MRPS18C POC1B MACROH2A1 PPIH ANAPC5 METTL22 METTL3 UBE2V1 ERBIN

Column: jci-127-91363-s007.xlsx-Sheet1-Unnamed_1
Caption: Supplemental data file 6
Genes (73): SKA2 DHRS1 PNISR HDAC6 THEMIS2 NQO2 GNAS PITPNB AP1G2 TAF1D EIF4A2 HERC1 CALU INTS13 RABGGTB ARL16 CHCHD7 TCERG1 DYRK4 BRCC3 RAD50 MS4A6A MR1 SLC25A40 PHYKPL RCHY1 RPP14 JMJD1C BAZ1A UBE2V1 PCM1 MELK ANAPC5 TMEM11 ABI1 SRP19 LAT2 PPIH TPD52L2 ATP8B4 TBL1X NUSAP1 RIOK1 RIT1 ZCCHC10 DAP3 PRR3 RNF216 GUSB SERPINB8 MACROH2A1 SLC25A19 PSMG1 ZNF655 HACL1 EXOC7 BCS1L SPPL2A RNF34 CD44 METTL2A SP100 CD300LF ENOSF1 MFSD11 MRPL55 ANAPC10 SEC31A ITGB3BP TRMT13 ATR CCDC18 SLC22A16

Column: jci-127-91363-s007.xlsx-Sheet1-Unnamed_2
Caption: Supplemental data file 6
Genes (9): MACROH2A1 PPIH RNF216 DYRK4 UBE2V1 JMJD1C ANAPC5 SRP19 MFSD11

Column: jci-127-91363-s006.xlsx-Sheet1-Comparison_with_transgenic_mouse_CMPs_expressing_U2AF1_S34F_mutant_dataset
Caption: Supplemental data file 5
Genes (13): CLK1 MACROH2A1 MEAF6 ANAPC5 SKIC2 EIF3M MRPS18C RPS24 SMARCA5 ERBIN HNRNPA2B1 JMJD1C THOC2

Column: jci-127-91363-s006.xlsx-Sheet1-Unnamed_1
Caption: Supplemental data file 5
Genes (24): SLC11A1 CTNNB1 TCERG1 ABI1 JMJD1C SLC35B1 CSDE1 SOD2 DPH3 TPD52L2 HNRNPA2B1 EIF4A2 PCM1 RPP14 GNAS CD44 SEC31A SKIC2 NAP1L1 PIGF BRCC3 ANAPC5 ATP8B4 MACROH2A1

Column: jci-127-91363-s006.xlsx-Sheet1-Unnamed_2
Caption: Supplemental data file 5
Genes (5): HNRNPA2B1 MACROH2A1 JMJD1C ANAPC5 SKIC2

Column: jci-127-91363-s003.xlsx-Sheet1-Lists_of_genes_that_contain_aberrant_splicing_events_associated_with_U2AF1_S34F_mutant
Caption: Supplemental data file 2
Genes (107): APH1A HSPH1 PFDN1 TSPO2 CLK1 MTRF1 MRPS18C CCDC102B RBIS CACUL1 COPS3 SYNE3 DRAM2 PPIH CASP8 CLDN15 DDIT3 KIAA0319L SLC27A5 HBD SRRM1 JMJD1C C18orf32 DIABLO DNPEP SRP19 U2AF1L4 OPTN RPL27A KLHL20 PTPN7 ANAPC5 MPV17 NPL ZCCHC17 RBM17 PDZK1IP1 STRAP MPP1 METTL22 POLR2G HNRNPD RNF216 EIF3M ECHDC1 DEF8 ACP1 ANKRD12 CRYZ MEAF6 EZH2 POC1B FDPS PDCD10 CMC1 ZGLP1 TMEM167A DCP1A WDR45 MFNG NCOA7 METTL3 OS9 MLLT3 OCIAD2 HNRNPA2B1 ST7 PTPRE KLHL28 TMEM126A MRPL43 PAPLN CTSC KDM1A WASHC2C SYF2 TNIP1 DNAH12 NHLRC3 WSB1 SMARCA5 UBE2V1 CELF2 ERBIN RHOC SKIC2 SIGLEC6 PRPF38B UBE2B FXR1 CASP3 MRM2 MFSD11 DYRK4 RAD1 THOC2 RAB27B MACROH2A1 PRADC1 RBCK1 IL33R LYRM9 PPIP5K2 RPS24 GET4 MAX NPRL3

Column: jci-127-91363-s003.xlsx-Sheet1-Unnamed_1
Caption: Supplemental data file 2
Genes (204): NQO2 C11orf91 MCTP1 ATP2B1 ACLY GRIPAP1 ZFX RCHY1 GOLPH3L GNAS CD44 STYXL1 OS9 TENT2 DCP1A FCER1G MBD4 METTL2A ZCCHC10 SLC35B1 ECHDC1 PRR3 PTPRE TUBD1 CD300LF CHIT1 GLCCI1 CDK5RAP3 BRCC3 GLMP ABI1 SKIC2 LAT2 CBR4 DNAJB12 HDAC6 ELMOD3 RNF121 ECD SDR39U1 PCM1 PEX2 PDHA1 STAT2 RPL27A CTNNB1 GLIPR2 ST3GAL6 LY96 GNB3 DHRS1 FANCG MRPL55 EIF4A2 CALU PDCD6IP CLEC5A TTC17 ATR TMEM11 SPPL2A RAD50 MS4A6A AKAP13 RPP14 ORMDL1 UBA3 PPP1R7 CSDE1 ARMCX5 UBE2V1 TAF1D AP1G2 FLAD1 RIOK1 ABCC5 SKA2 NHLRC3 ITGB3BP CSGALNACT2 MAX TRMT13 CCNL1 MR1 JMJD1C HNRNPDL RPE DENND10 SEC31A PISD PPIH NAP1L1 MACROH2A1 HNRNPA2B1 SLAMF8 TMEM45B GOLT1B BAZ1A HERC1 ZMAT5 GTF2IRD2 EXOC2 PITPNB KIAA0753 NUSAP1 TXNDC11 ZNF438 PIGF ZNF655 RHOF HACL1 LST1 MFSD8 MELK CWC25 CCT6A BCS1L ANAPC10 RNF216 PNISR ELMO2 TFEC STT3A WIPF1 ARL16 RNMT DPH3 CCDC18 DGLUCY PFDN1 IDI1 SETD5 EXOC7 DMAC2L COQ3 RIT1 FASTKD1 SLC22A16 DYRK4 ANKHD1-EIF4EBP3 ING5 SLC25A19 SCOC FERMT3 ATP8B4 BAX MEF2B TBL1X TMEM14B GUSB GMPR2 CYP3A5 RABGGTB INTS13 ENOSF1 SEC22C RCBTB1 ZFYVE19 GK PHYKPL RO60 FAM114A2 PTPN22 ANAPC5 MTMR10 HNRNPC UQCC6 TPD52L2 CDCA8 EED DAP3 COASY GALT HMGN1 UBE2K SLC25A40 KIF23 LYPLAL1 MAPK14 MTRF1 ACYP1 SERPINB8 P2RX1 ATP5PB ZC3HC1 IRF3 PPP4R1 SLC11A1 THEMIS2 RNF34 SRP19 TCERG1 SOD2 MFSD11 SMIM7 SP100 ATPAF1 MTFR1L PSMG1 MCFD2 CHCHD7 RPL21 SRSF2 CLN5

Column: jci-127-91363-s003.xlsx-Sheet1-Unnamed_2
Caption: Supplemental data file 2
Genes (20): MFSD11 PFDN1 SRP19 RNF216 DYRK4 OS9 NHLRC3 SKIC2 ANAPC5 MAX MACROH2A1 ECHDC1 UBE2V1 RPL27A HNRNPA2B1 JMJD1C DCP1A PPIH PTPRE MTRF1
